Paper: PMC8963346
Source: Rummagene, which extracts columns of genes from supplementary tables. Genes are given as human symbols even where the study used another organism, and not in the table's order.

Column: Table2.XLSX-Supplementary_Table_2-Supplementary_table_2_Genes_in_module_turquoise
Caption: Click here for additional data file
Genes (842): ABCC4 ABCG2 ABHD6 ACER1 ACOX2 ACP4 ACSL4 ACSM1 ACSS3 ACTA2 ACTC1 ACTG2 ACTL10 ADAM2 ADAMTS5 ADCY5 ADGRA2 ADGRD1 ADH1B ADM2 ADRA1A ADRA1D AFAP1L2 AGMAT AHNAK2 AJUBA AKAP19 AKR1B1 ALDH1A2 ALDH1L2 AMACR AMOT ANGPT1 ANGPTL1 ANK2 ANKRD65 ANO1 ANO4 ANO5 ANO6 ANP32E ANXA1 ANXA6 AOC3 AOX1 APBA2 APLN APOF ARFGEF3 ARHGAP20 ARHGAP23 ARHGDIG ARHGEF25 ARHGEF26 ARHGEF38 ARHGEF40 ARL4D ARMC12 ARMCX1 ASB2 ASPA ASPHD1 ATAD3C ATCAY ATP1A2 ATP1B1 ATP2B4 ATRNL1 B3GALT2 B3GALT6 B3GNT9 B4GALNT4 BAIAP3 BCHE BEND3 BEND4 BEND5 BHMT2 BICD1 BIK BMERB1 BMP5 BMP7 BMPER BNC2 BOP1 C10orf95 C12orf75 C14orf132 C16orf89 C1QL1 C1QTNF1 C1QTNF7 C22orf23 C3orf70 C5orf34 C7 C8orf88 CA12 CA14 CABP4 CACHD1 CACNA1D CALD1 CAMK1G CAMK2N2 CAMK4 CAMKK2 CAND2 CAP2 CAPG CAPN6 CASKIN1 CASQ2 CAV1 CAV2 CAVIN1 CAVIN2 CBLC CBX8 CCDC3 CCDC69 CCDC78 CCDC8 CCDC80 CCK CCN5 CCND2 CD200 CD38 CDC42EP3 CDIN1 CDK18 CECR2 CEND1 CERK CERS1 CERS4 CES1 CFAP300 CFAP90 CFD CFL2 CGREF1 CHRDL1 CHRDL2 CHST11 CHST2 CHST3 CLDN3 CLDN8 CLEC3A CLEC3B CLIC4 CLIC6 CLIP3 CLIP4 CLU CLXN CNN1 CNTFR CNTN1 COL21A1 COL23A1 COL4A6 COL9A1 COL9A2 CORO2B CPED1 CPNE6 CPNE7 CPXM1 CRABP1 CRACR2B CRIP3 CRTAC1 CRYAB CRYBA2 CSF3 CSPG4 CSRP1 CTF1 CTNND2 CTTNBP2 CTU1 CXCL13 CYP26B1 CYP27A1 DAAM2 DAB1 DBNDD1 DBNDD2 DCN DDIT4 DDO DDR2 DENND2B DES DIXDC1 DKK3 DLX1 DLX2 DMD DNAAF9 DNAH5 DNAJB4 DNAJB5 DNAJC15 DNASE1L3 DNASE2B DOK4 DPT DPYS DPYSL3 DTNA DUS1L DUSP15 DUSP19 DUSP5 DYNC1I1 DZIP1 E2F5 ECRG4 EDIL3 EDN3 EDNRA EDNRB EFEMP1 EFEMP2 EFHC2 EFHD1 EFS EGLN3 EHD2 EID3 ELAVL2 ELL3 EMILIN3 ENPP6 ENTPD3 EPCAM EPHA10 EPHA7 EPOP ESRP2 EYA1 EYA4 F10 F12 FABP3 FAM107A FAM124A FAM162B FAM221A FAM222A FASN FAT4 FAXDC2 FBXL22 FBXO17 FCER1A FERMT2 FEV FEZ1 FFAR2 FGF10 FGF2 FGF7 FGFRL1 FHL1 FHOD3 FILIP1 FLNA FLNC FN1 FNDC10 FOLH1 FOXB2 FOXD1 FOXF1 FOXF2 FOXL2 FRMD3 FRMD6 FRMPD3 FRRS1L FXYD1 FXYD6 FZD8 G0S2 GABRB3 GAL GAS1 GATA5 GATM GDF15 GDPD1 GIPC2 GJA1 GJB1 GJC1 GLIS1 GLIS3 GLOD5 GLYATL1 GMDS GNAL GNAO1 GNAZ GNG13 GOLM1 GPM6A GPM6B GPR160 GPR161 GPRASP1 GPRC5B GPX3 GPX8 GSC GSTM1 GSTM2 GSTM3 GSTM4 GSTM5 H1-2 H2AC17 H2AC25 H2AC8 H2AJ H2BC15 H2BC17 H2BC26 H2BC8 H3C10 H4C11 H4C4 H4C5 HAAO HACD1 HACD4 HAGHL HAPLN2 HBB HEPH HES4 HES6 HFE HIF3A HLF HOXB2 HOXC4 HOXC6 HPD HPDL HPN HS3ST3A1 HS3ST4 HSD11B1 HSPB2 HSPB3 HSPB6 HSPB7 HSPB8 ID3 ID4 IGF2 IGF2BP2 IL18R1 IL33 ILK INKA1 INMT INSM1 INSYN1 IP6K3 IRAG1 IRAK3 IRF7 ISYNA1 ITGA2 ITGA5 ITGA8 ITGA9 ITGB1BP2 ITGB3 ITGB8 ITIH5 ITPR1 IZUMO4 JAZF1 JPH2 JPH4 KANK2 KATNAL1 KCNAB1 KCNB1 KCNG3 KCNIP3 KCNJ3 KCNJ8 KCNK3 KCNMA1 KCNMB1 KCNN2 KCTD14 KIAA1210 KIT KITLG KLHL13 KLHL5 KLK15 KSR1 L1CAM LARGE1 LCA5 LDB3 LENG9 LGR6 LIMS2 LIX1 LMO3 LMOD1 LPAR1 LPCAT2 LRCH2 LRFN1 LRRC17 LRRC56 LRRN3 LSAMP LUZP2 LYVE1 MACIR MAL MAMDC2 MAMLD1 MANEAL MAP1A MAP1B MAP3K20 MAPK12 MAPK8IP2 MARCKSL1 MASP1 MATK MBNL2 MCAM MCC MCCC2 MCRIP2 MDH1B ME1 MEIS1 MEIS2 MET METTL24 METTL26 MFAP5 MISFA MLC1 MME MMP26 MNX1 MPP2 MPZ MR1 MRAP2 MRGPRF MRPL41 MS4A8 MSI1 MSRB3 MXRA7 MYH11 MYL5 MYL9 MYLK MYO6 MYOCD MYOF MYORG MYZAP NAALADL2 NACAD NAGS NAV2 NCAM1 NCMAP NCS1 NDNF NDP NDRG2 NECAB1 NEGR1 NEK5 NELL2 NETO2 NEURL1B NEXN NHS NHSL2 NICOL1 NKAIN1 NKX2-3 NLGN3 NME1 NPR2 NR4A3 NRK NRP2 NRXN3 NT5E NTRK2 NUDT10 NUDT8 NUP210 OGN ONECUT2 OR51E2 P2RX1 P2RX2 PADI2 PAGE4 PALLD PAQR8 PARM1 PCDH10 PCDH7 PCP4 PDE5A PDE7B PDGFC PDGFD PDIA2 PDK4 PDLIM5 PDLIM7 PDZRN4 PEAK1 PEG3 PENK PEX10 PGAP4 PGF PGM5 PGR PHGR1 PHLDA1 PHYHIP PHYHIPL PI16 PINLYP PIP5K1B PIPOX PITPNM3 PLA2G4A PLAC9 PLBD1 PLCL1 PLEKHA2 PLEKHB1 PLIN4 PLN PLP1 PLP2 PLPP7 PLS3 PNCK PNMA8A PNMT PODXL2 POLN POPDC1 POPDC2 POU2AF3 POU5F1B PPARG PPARGC1A PPP1R12B PPP1R14A PPP1R14B PPP1R14C PPP1R1A PPP1R3C PRAC1 PRICKLE2 PRIMA1 PRKCA PRKCB PRKG1 PROK1 PRR36 PRR7 PRSS12 PRTFDC1 PTGDS PTGER2 PTGER3 PTGIS PTGS1 PTGS2 PTPRT PYCR1 PYCR3 PYGM QPRT RAB11FIP2 RAB17 RAB26 RAB6C RAB9B RABEP2 RAC3 RALGAPA2 RAP1GAP RASL10B RASL11B RASL12 RBFOX3 RBMS3 RBP1 RBP4 RBPMS RBPMS2 RCAN2 REEP1 RELL2 RERG REXO2 RGN RGS10 RGS11 RGS7BP RGS9 RIMS3 RIMS4 RNASE1 RND2 RND3 RNF112 RNF180 ROBO1 ROPN1B ROR2 RPL22L1 RPL36A RPRM RRAS RSPH1 RSPO2 RSPO3 RTN4RL2 S100A16 S100A6 S100A8 S100B SAMD12 SAMD5 SAXO5 SBK1 SBSPON SCARA3 SCARA5 SCG5 SCN7A SCRG1 SCUBE3 SDK1 SEC23A SELE SEMA3D SEMA5A SEMA6D SERPINA5 SERPINF1 SERPINF2 SERTM2 SGCA SGCB SGCG SGK1 SH3PXD2B SH3RF1 SHC2 SHISA8 SHISAL1 SIM2 SIX2 SLC16A4 SLC18A2 SLC19A1 SLC24A3 SLC25A10 SLC25A22 SLC25A45 SLC26A1 SLC26A6 SLC27A2 SLC2A4 SLC2A5 SLC33A2 SLC38A5 SLC43A1 SLC45A2 SLC47A1 SLC51B SLC5A8 SLC7A11 SLC8A1 SLCO2A1 SLFN12 SLIT3 SLITRK6 SLMAP SMIM10 SMIM10L2B SMKR1 SMOC1 SMPDL3B SMS SMTN SNAI2 SNAP25 SNCG SNPH SNX7 SORBS1 SORCS2 SOSTDC1 SPARCL1 SPATA18 SPEG SPOCK3 SPON1 SPON2 SPTBN2 SRCIN1 SRD5A2 SSPN ST6GALNAC4 STAC STAC2 STARD4 STARD8 STK26 STX19 SV2B SVIL SYNC SYNM SYNPO2 TACR2 TAGLN TARP TBX2 TBX4 TBX5 TCEAL2 TCEAL5 TCEAL7 TCF7L1 TENM2 TENM3 TENT5B TES TGFB1I1 TGFB3 TGFBR3 TGM3 TIMP3 TIMP4 TINAGL1 TLCD1 TLR2 TLR3 TMEM100 TMEM132A TMEM132C TMEM145 TMEM158 TMEM184A TMEM200B TMEM210 TMEM238 TMEM252 TMEM35A TMEM37 TMEM45B TMEM52 TMLHE TMOD1 TMSB15A TMT1A TMTC4 TNS1 TOR4A TP53INP1 TPM1 TPM2 TPO TPRN TRIB1 TRIM36 TRIM6 TRO TRPC1 TRPC4 TRPC6 TRPM4 TSACC TSLP TSPAN1 TSPAN18 TSPAN2 TTC6 TWIST2 UBXN10 UFSP1 ULK3 UNC5B VAX2 VCL VIT VSTM2L VSTM4 VWA5A WFDC1 WIF1 WNT2B WSCD2 WWC3 YPEL1 ZDHHC11 ZEB2 ZIC2 ZNF154 ZNF185 ZNF30 ZNF516 ZNF850 ZP3

Column: Table4.XLSX-Supplementary_Table_4-Supplementary_Table_4_Genes_in_module_yellow
Caption: Click here for additional data file
Genes (100): APOC1 APOE ASF1B ASPN AURKA AURKB BGN BIRC5 BUB1 BUB1B C3orf80 CBX2 CCL18 CCNA2 CCNB2 CDC20 CDC45 CDCA3 CDCA5 CDCA8 CDK1 CDK5R1 CDKN2A CDKN3 CELSR3 CENPA CENPF CENPM CENPU CEP55 COL10A1 COMP CSPG5 CTHRC1 DEPDC1B DLGAP5 DNAH8 EZH2 F2RL2 FAM111B FOXM1 FOXS1 GABRD GPR37 GTSE1 H2AC13 HEY2 HJURP HMMR IQGAP3 ISX ITGBL1 KIF20A KIF2C KIF4A KIFC1 MAK MELK MEX3A MICAL2 MKI67 MMP11 MYBL2 NCAPG NCAPH NEK2 NFE2L3 NHSL1 NUF2 NUSAP1 PBK PCLAF PIMREG PKMYT1 PLA2G2D PLEKHS1 PLK1 PRAME PRC1 PRR16 PTTG1 RAD51 RRM2 SDS SFRP4 SKA1 SKA3 SPAG5 SPC24 SPC25 SSTR1 STIL TEDC2 TK1 TOP2A TPX2 TRIP13 TROAP TTK UBE2C

Column: Table1.XLSX-Supplementary_Table_1-Supplementary_Table_1_DEGs_of_GSE21032
Caption: Click here for additional data file
Genes (1394): ABCC3 ABCC4 ABCG2 ABHD2 ABHD6 ABO ACE ACER1 ACOX2 ACP4 ACSF2 ACSL4 ACSM1 ACSS3 ACTA2 ACTC1 ACTG2 ACTL10 ACY3 ADAM2 ADAM7 ADAMTS5 ADCY5 ADGRA2 ADGRD1 ADGRG2 ADGRG6 ADGRV1 ADH1B ADM2 ADORA2B ADPRHL1 ADRA1A ADRA1D ADRA2A AFAP1L2 AGMAT AGR3 AHNAK2 AJUBA AK5 AKAP19 AKR1B1 ALB ALDH1A2 ALDH1A3 ALDH1L2 ALOX15 AMACR AMH AMOT ANGPT1 ANGPTL1 ANK2 ANKRD34B ANKRD65 ANO1 ANO4 ANO5 ANO6 ANP32E ANXA1 ANXA6 ANXA9 AOC1 AOC3 AOX1 APBA2 APLN APOBEC3C APOBEC3D APOBEC3G APOC1 APOE APOF AQP3 ARC ARFGEF3 ARHGAP20 ARHGAP23 ARHGAP40 ARHGDIG ARHGEF25 ARHGEF26 ARHGEF28 ARHGEF38 ARHGEF40 ARL4D ARMC12 ARMCX1 ARX ASB2 ASF1B ASIC3 ASPA ASPHD1 ASPN ASS1 ATAD3C ATCAY ATF7-NPFF ATP1A2 ATP1B1 ATP2B4 ATP8A2 ATRNL1 AURKA AURKB AVPI1 B3GALT2 B3GALT6 B3GAT1 B3GNT3 B3GNT6 B3GNT8 B3GNT9 B4GALNT4 BAIAP2L2 BAIAP3 BANK1 BCHE BCL11A BEND3 BEND4 BEND5 BGN BHMT2 BICD1 BIK BIRC5 BMERB1 BMP5 BMP7 BMPER BNC2 BNIPL BOP1 BRSK2 BUB1 BUB1B C10orf95 C12orf75 C14orf132 C16orf89 C19orf18 C19orf81 C1QL1 C1QTNF1 C1QTNF7 C1QTNF9B C22orf23 C2CD4C C2orf72 C3orf70 C3orf80 C4A C4B C5orf34 C7 C8orf88 CA12 CA14 CA4 CABP4 CACHD1 CACNA1D CALD1 CALML3 CAMK1G CAMK2N2 CAMK4 CAMKK2 CAND2 CAP2 CAPG CAPN6 CAPNS2 CARTPT CASKIN1 CASQ2 CAV1 CAV2 CAVIN1 CAVIN2 CBLC CBR3 CBS CBX2 CBX8 CCDC110 CCDC154 CCDC3 CCDC40 CCDC69 CCDC78 CCDC8 CCDC80 CCER2 CCK CCL18 CCN5 CCNA2 CCNB2 CCND2 CD177 CD200 CD38 CDC20 CDC42EP3 CDC45 CDCA3 CDCA5 CDCA8 CDIN1 CDK1 CDK18 CDK5R1 CDKN2A CDKN3 CDO1 CEACAM6 CECR2 CELSR3 CEND1 CENPA CENPF CENPM CENPN CENPU CEP55 CERK CERS1 CERS4 CES1 CFAP276 CFAP300 CFAP90 CFD CFL2 CGREF1 CHI3L1 CHIT1 CHP2 CHRD CHRDL1 CHRDL2 CHRNA5 CHST11 CHST2 CHST3 CHST9 CHTF18 CLCA2 CLCA4 CLDN3 CLDN8 CLEC3A CLEC3B CLIC4 CLIC6 CLIP3 CLIP4 CLMB CLU CLXN CNN1 CNTFR CNTN1 COL10A1 COL17A1 COL21A1 COL23A1 COL28A1 COL2A1 COL4A6 COL9A1 COL9A2 COLEC12 COMP CORO2B COXFA4L3 CPA6 CPAMD8 CPB1 CPED1 CPLX1 CPNE6 CPNE7 CPT1B CPXM1 CRABP1 CRABP2 CRACR2B CRIP3 CRISP2 CRTAC1 CRYAB CRYBA2 CSF3 CSPG4 CSPG5 CSRP1 CST2 CTF1 CTHRC1 CTLA4 CTNND2 CTTNBP2 CTU1 CXCL10 CXCL11 CXCL13 CXCL14 CXCL17 CXCL6 CXCL9 CYP24A1 CYP26B1 CYP27A1 CYP2J2 CYP2W1 CYP3A5 CYP4B1 CYP4F22 CYSRT1 DAAM2 DAB1 DBNDD1 DBNDD2 DCN DCST2 DDIT4 DDO DDR2 DEFB1 DEFB132 DENND2B DEPDC1B DES DIO1 DIXDC1 DKK1 DKK3 DLGAP5 DLK2 DLX1 DLX2 DMD DMKN DNAAF9 DNAH5 DNAH8 DNAJB4 DNAJB5 DNAJC15 DNASE1L2 DNASE1L3 DNASE2B DOK4 DPT DPY19L2 DPYS DPYSL3 DSC3 DTNA DUOX1 DUOX2 DUOXA1 DUS1L DUSP15 DUSP19 DUSP2 DUSP4 DUSP5 DYNC1I1 DZIP1 E2F5 EBF2 ECRG4 EDIL3 EDN3 EDNRA EDNRB EEF1A2 EFEMP1 EFEMP2 EFHC2 EFHD1 EFNB1 EFS EGLN3 EHD2 EID3 ELAVL2 ELL3 EME2 EMILIN3 ENPP6 ENTPD3 ENTPD5 ENTREP2 EPCAM EPHA10 EPHA2 EPHA7 EPOP ERG ERN2 ERVH48-1 ESRP2 ETNK2 ETV1 ETV4 EYA1 EYA4 EZH2 F10 F12 F2RL2 F5 FABP3 FABP5 FADS2 FAM107A FAM110C FAM111B FAM124A FAM162B FAM167A FAM221A FAM222A FASN FAT2 FAT4 FAXDC2 FBXL22 FBXL8 FBXO17 FCER1A FCGBP FERMT2 FEV FEZ1 FFAR2 FGF10 FGF2 FGF7 FGFBP1 FGFR2 FGFRL1 FGL1 FHL1 FHOD3 FILIP1 FLNA FLNC FLRT3 FN1 FNDC10 FOLH1 FOLR1 FOSL1 FOXB2 FOXD1 FOXD3 FOXF1 FOXF2 FOXI1 FOXL2 FOXM1 FOXQ1 FOXS1 FRMD3 FRMD6 FRMPD3 FRRS1L FSCN2 FUT2 FXYD1 FXYD6 FZD8 G0S2 GABRB3 GABRD GABRP GAL GALNT5 GAS1 GATA3 GATA5 GATD3 GATM GCNT1 GDF15 GDPD1 GGT6 GIPC2 GJA1 GJB1 GJB3 GJB5 GJC1 GLIS1 GLIS3 GLOD5 GLYATL1 GLYATL1B GMDS GMNC GNAL GNAO1 GNAZ GNG13 GOLGA8A GOLGA8B GOLM1 GPM6A GPM6B GPR160 GPR161 GPR37 GPR87 GPRASP1 GPRC5B GPRC5D GPX2 GPX3 GPX8 GRIN3A GRPR GSC GSTM1 GSTM2 GSTM3 GSTM4 GSTM5 GSTP1 GTSE1 H1-2 H1-4 H2AC13 H2AC17 H2AC25 H2AC8 H2AJ H2BC15 H2BC17 H2BC18 H2BC26 H2BC4 H2BC7 H2BC8 H3C10 H4C11 H4C4 H4C5 H4C8 HAAO HACD1 HACD4 HAGHL HAPLN2 HAS3 HBA2 HBB HCAR2 HCN2 HEPH HES4 HES6 HEY2 HFE HIF3A HJURP HLA-DMB HLF HMMR HOXB2 HOXB3 HOXB7 HOXC4 HOXC6 HOXD11 HOXD13 HPD HPDL HPN HPX HR HS3ST3A1 HS3ST4 HSD11B1 HSD17B13 HSF4 HSPA4L HSPB2 HSPB3 HSPB6 HSPB7 HSPB8 ID1 ID3 ID4 IER3 IGF2 IGF2BP2 IL18R1 IL1RN IL33 IL36R ILK INAVA INKA1 INMT INSM1 INSYN1 IP6K3 IQANK1 IQGAP3 IRAG1 IRAG2 IRAK3 IRF7 IRX4 ISG15 ISX ISYNA1 ITGA2 ITGA5 ITGA8 ITGA9 ITGB1BP2 ITGB3 ITGB4 ITGB6 ITGB8 ITGBL1 ITIH5 ITPR1 ITPRIPL1 IZUMO4 JAZF1 JPH2 JPH4 KANK2 KAT2A KATNAL1 KCNAB1 KCNB1 KCNG3 KCNH8 KCNIP3 KCNJ3 KCNJ5 KCNJ8 KCNK3 KCNMA1 KCNMB1 KCNN2 KCNQ1 KCTD14 KIAA1210 KIF12 KIF20A KIF2C KIF4A KIFC1 KIFC2 KIT KITLG KLF5 KLHL13 KLHL17 KLHL5 KLK12 KLK14 KLK15 KRT13 KRT14 KRT15 KRT16 KRT23 KRT4 KRT5 KRT6A KRT7 KRTAP13-2 KSR1 L1CAM LAMB3 LAMP5 LARGE1 LCA5 LDB3 LENG9 LFNG LGALS4 LGR6 LIME1 LIMS2 LIX1 LMF1 LMNTD2 LMO3 LMOD1 LPAR1 LPCAT2 LRCH2 LRFN1 LRP4 LRRC17 LRRC26 LRRC56 LRRIQ1 LRRN1 LRRN3 LSAMP LURAP1 LUZP2 LY6D LYPD6B LYVE1 MACC1 MACIR MAK MAL MAMDC2 MAMDC4 MAMLD1 MANEAL MAP1A MAP1B MAP3K20 MAPK12 MAPK15 MAPK8IP2 MARCKSL1 MASP1 MATK MBNL2 MCAM MCC MCCC2 MCOLN2 MCRIP2 MDH1B ME1 MECOM MEIS1 MEIS2 MELK MESP1 MET METTL24 METTL26 MEX3A MFAP5 MICAL2 MIPEP MISFA MKI67 MLC1 MME MMP10 MMP11 MMP26 MMP9 MNX1 MON1B MPP2 MPZ MPZL2 MR1 MRAP2 MRGPRF MRPL41 MS4A8 MSI1 MSLN MSMB MSRB3 MST1 MTG1 MUC15 MUC4 MUC6 MXD3 MXRA7 MYBL2 MYH11 MYL5 MYL9 MYLK MYO6 MYOCD MYOF MYORG MYZAP MZB1 NAALADL2 NACAD NAGS NAV2 NCALD NCAM1 NCAPG NCAPH NCCRP1 NCMAP NCS1 NDNF NDP NDRG2 NECAB1 NEFH NEFL NEGR1 NEK2 NEK5 NELL2 NETO2 NEURL1B NEURL3 NEXN NFE2L3 NHS NHSL1 NHSL2 NICOL1 NKAIN1 NKX2-3 NLGN3 NLRP12 NME1 NNAT NOL4 NOX1 NOXA1 NPIPB15 NPR2 NPY4R NR4A3 NRG2 NRK NRP2 NRXN3 NSG1 NT5E NTF4 NTM NTRK2 NUDT10 NUDT8 NUF2 NUP210 NUSAP1 NXPE4 NYNRIN ODAM OGN OLFM4 ONECUT2 OR51E1 OR51E2 OTX1 P2RX1 P2RX2 P2RY2 PABPC1L PABPC1L2B PACSIN1 PADI2 PAGE4 PALLD PALM3 PAQR6 PAQR7 PAQR8 PARM1 PBK PCDH10 PCDH7 PCDHB11 PCDHB16 PCDHB2 PCDHB8 PCDHB9 PCDHGA5 PCDHGB1 PCDHGB2 PCLAF PCP4 PCP4L1 PCSK1N PCSK6 PDE5A PDE7B PDGFC PDGFD PDIA2 PDK4 PDLIM5 PDLIM7 PDZRN4 PEAK1 PEG3 PENK PEX10 PGAP4 PGCKA1 PGF PGM5 PGR PHF21B PHGR1 PHLDA1 PHYHIP PHYHIPL PI16 PILRB PIMREG PINLYP PIP PIP5K1B PIPOX PITPNM3 PITX1 PKIB PKMYT1 PLA2G2A PLA2G2C PLA2G2D PLA2G4A PLA2G4D PLA2G7 PLAC9 PLBD1 PLCL1 PLEKHA2 PLEKHB1 PLEKHS1 PLIN4 PLK1 PLLP PLN PLP1 PLP2 PLPP7 PLS3 PNCK PNMA8A PNMT PODXL2 POF1B POLN POPDC1 POPDC2 POU2AF3 POU5F1B PPARG PPARGC1A PPM1E PPP1R12B PPP1R14A PPP1R14B PPP1R14C PPP1R1A PPP1R3C PRAC1 PRAME PRC1 PRDM8 PRICKLE2 PRIMA1 PRKCA PRKCB PRKG1 PROK1 PROM1 PRR16 PRR22 PRR36 PRR7 PRRG4 PRSS12 PRTFDC1 PTGDS PTGER2 PTGER3 PTGES PTGIS PTGS1 PTGS2 PTP4A3 PTPRT PTTG1 PYCR1 PYCR3 PYGM QPRT QRICH2 RAB11FIP2 RAB17 RAB19 RAB26 RAB38 RAB3B RAB6C RAB6D RAB7B RAB9B RABEP2 RAC3 RAD51 RALGAPA2 RAMP1 RAP1GAP RAPGEFL1 RASL10B RASL11B RASL12 RASSF5 RBFOX3 RBMS3 RBP1 RBP4 RBPMS RBPMS2 RCAN2 REEP1 RELL2 RELN REPS2 RERG RET REXO2 RFX6 RGN RGS10 RGS11 RGS7BP RGS9 RHCG RHPN1 RIMS3 RIMS4 RNASE1 RND2 RND3 RNF112 RNF128 RNF157 RNF180 RNF224 ROBO1 ROPN1B ROR2 RPL22L1 RPL36A RPRM RRAS RRM2 RSPH1 RSPO2 RSPO3 RTN1 RTN4RL2 S100A14 S100A16 S100A2 S100A6 S100A8 S100A9 S100B S1PR5 SACK1B SAMD12 SAMD5 SAXO5 SBK1 SBSPON SCARA3 SCARA5 SCG5 SCGB1A1 SCGB2A1 SCGB3A1 SCN7A SCNN1A SCNN1D SCRG1 SCUBE3 SDC1 SDK1 SDS SEC14L5 SEC23A SEC31B SELE SEMA3D SEMA5A SEMA6D SEMG1 SEMG2 SERHL2 SERPINA11 SERPINA4 SERPINA5 SERPINB1 SERPINB11 SERPINB3 SERPINB5 SERPINF1 SERPINF2 SERTM2 SFRP4 SFRP5 SFTPA2 SGCA SGCB SGCG SGK1 SH3PXD2B SH3RF1 SHC2 SHISA8 SHISAL1 SIM2 SIX2 SKA1 SKA3 SLC10A5 SLC14A1 SLC16A4 SLC16A5 SLC16A8 SLC18A2 SLC19A1 SLC22A31 SLC24A3 SLC25A10 SLC25A22 SLC25A27 SLC25A45 SLC25A48 SLC26A1 SLC26A3 SLC26A6 SLC27A2 SLC2A4 SLC2A5 SLC2A9 SLC33A2 SLC34A2 SLC38A11 SLC38A5 SLC39A2 SLC43A1 SLC45A2 SLC47A1 SLC4A4 SLC51A SLC51B SLC5A8 SLC6A11 SLC7A11 SLC7A5 SLC8A1 SLCO1A2 SLCO1B3 SLCO2A1 SLCO3A1 SLFN12 SLIT1 SLIT3 SLITRK6 SLMAP SLPI SMCO3 SMIM10 SMIM10L2B SMIM22 SMIM32 SMKR1 SMOC1 SMPDL3B SMS SMTN SNAI2 SNAP25 SNCG SNPH SNX31 SNX7 SORBS1 SORCS2 SOSTDC1 SOWAHA SOX14 SOX15 SOX7 SOX8 SP5 SP6 SPAG5 SPARCL1 SPATA18 SPC24 SPC25 SPEG SPINK1 SPINK8 SPOCK3 SPON1 SPON2 SPTBN2 SRARP SRCIN1 SRD5A2 SRMS SSPN SST SSTR1 ST6GALNAC2 ST6GALNAC4 STAC STAC2 STARD4 STARD8 STIL STK26 STX19 SV2B SVIL SYCE1L SYCE3 SYNC SYNM SYNPO2 SYP SYT9 TACR2 TAGLN TARBP1 TARP TBX1 TBX10 TBX2 TBX4 TBX5 TCEAL2 TCEAL5 TCEAL7 TCF7L1 TDRD1 TDRD6 TEDC2 TENM1 TENM2 TENM3 TENT5B TES TFF3 TG TGFB1I1 TGFB3 TGFBR3 TGM1 TGM3 TGM4 THBS4 TIMP3 TIMP4 TINAGL1 TK1 TLCD1 TLR2 TLR3 TMC5 TMEM100 TMEM132A TMEM132C TMEM145 TMEM158 TMEM178A TMEM184A TMEM200B TMEM210 TMEM238 TMEM238L TMEM252 TMEM35A TMEM37 TMEM40 TMEM45B TMEM52 TMEM74B TMLHE TMOD1 TMPRSS11E TMPRSS4 TMSB15A TMT1A TMTC4 TNFRSF18 TNS1 TNS4 TOP2A TOR4A TP53INP1 TP63 TPM1 TPM2 TPO TPRN TPX2 TRIB1 TRIM29 TRIM36 TRIM6 TRIP13 TRO TROAP TRPC1 TRPC4 TRPC6 TRPM2 TRPM4 TRPM8 TSACC TSLP TSPAN1 TSPAN18 TSPAN19 TSPAN2 TTC6 TTK TTR TUBA4A TUBB2A TUBB4A TWIST1 TWIST2 UBE2C UBXN10 UCN UFSP1 UGT2B4 ULBP2 ULK3 UNC5A UNC5B UPK1A VAV3 VAX2 VCL VGF VGLL1 VGLL3 VIT VSNL1 VSTM2L VSTM4 VTCN1 VWA5A WDR93 WFDC1 WFDC2 WIF1 WNT10A WNT2B WNT3A WSCD2 WWC3 YJEFN3 YPEL1 ZBTB7C ZDHHC11 ZEB2 ZGLP1 ZIC2 ZIC5 ZMYND10 ZNF154 ZNF185 ZNF30 ZNF516 ZNF560 ZNF692 ZNF711 ZNF750 ZNF850 ZP1 ZP3

Column: Table6.XLSX-Supplementary_Table_6-Unnamed_4; Table6.XLSX-Supplementary_Table_6-Unnamed_6
Caption: Click here for additional data file
Genes (50): ASF1B AURKA AURKB BIRC5 BUB1 BUB1B CCNA2 CCNB2 CDC20 CDC45 CDCA3 CDCA5 CDCA8 CDK1 CDKN3 CENPA CENPF CENPM CENPU CEP55 DLGAP5 FOXM1 GTSE1 HJURP HMMR KIF20A KIF2C KIF4A MELK MKI67 NCAPG NCAPH NEK2 NUF2 NUSAP1 PBK PCLAF PIMREG PLK1 PRC1 PTTG1 RRM2 SPAG5 SPC25 TOP2A TPX2 TRIP13 TROAP TTK UBE2C

Column: Table3.XLSX-Supplementary_Table_3-Supplementary_table_3_Genes_in_module_blue
Caption: Click here for additional data file
Genes (203): ABCC3 ABO ACE ACSF2 ADGRG6 ADORA2B ALDH1A3 AOC1 APOBEC3C APOBEC3D APOBEC3G AQP3 ARHGAP40 ARHGEF28 ASS1 AVPI1 B3GNT3 B3GNT8 BCL11A BNIPL C2orf72 CALML3 CAPNS2 CCDC110 CD177 CEACAM6 CHP2 CHST9 CLCA2 CLCA4 CLMB COL17A1 CPA6 CPAMD8 CRABP2 CXCL17 CXCL6 CYP24A1 CYP2W1 CYP3A5 CYP4B1 CYP4F22 DEFB1 DKK1 DLK2 DMKN DSC3 DUOX1 DUOX2 DUOXA1 DUSP2 DUSP4 EBF2 EFNB1 EPHA2 ERN2 ETNK2 FAM110C FAM167A FAT2 FCGBP FGFBP1 FGFR2 FLRT3 FOLR1 FOSL1 FOXI1 FOXQ1 FUT2 GABRP GALNT5 GATA3 GCNT1 GGT6 GJB3 GJB5 GLYATL1B GPR87 GPX2 GSTP1 HAS3 HCAR2 HOXB3 HOXD11 HOXD13 HR HSD17B13 HSPA4L ID1 IER3 IL1RN IL36R INAVA IRAG2 ITGB4 ITGB6 ITPRIPL1 KCNJ5 KCNQ1 KLF5 KRT13 KRT14 KRT15 KRT16 KRT23 KRT4 KRT5 KRT6A KRT7 LAMB3 LGALS4 LRP4 LURAP1 LY6D LYPD6B MACC1 MECOM MPZL2 MSLN MSMB MUC15 MUC4 NCCRP1 NEFH NEURL3 NRG2 NSG1 NTF4 NXPE4 NYNRIN OLFM4 OTX1 P2RY2 PALM3 PAQR7 PCP4L1 PGCKA1 PITX1 PLA2G4D PLLP POF1B PPM1E PRDM8 PROM1 PRRG4 PTGES RAB38 RAB7B RAPGEFL1 RASSF5 REPS2 RHCG RNF128 S100A14 S100A2 S100A9 S1PR5 SACK1B SCGB1A1 SCGB2A1 SCGB3A1 SCNN1A SDC1 SERPINB1 SERPINB11 SERPINB3 SERPINB5 SLC14A1 SLC16A5 SLC2A9 SLC34A2 SLC39A2 SLC7A5 SLCO3A1 SLPI SNX31 SOWAHA SOX15 SOX7 SP6 ST6GALNAC2 TGM1 TGM4 TMEM238L TMEM40 TMPRSS11E TMPRSS4 TNS4 TP63 TRIM29 TUBA4A TUBB2A UPK1A VAV3 VGLL1 VSNL1 VTCN1 WFDC2 WNT10A WNT3A ZBTB7C ZNF711 ZNF750
